Paper: PMC13683702
Source: Rummagene, which extracts columns of genes from supplementary tables. Genes are given as human symbols even where the study used another organism, and not in the table's order.

Column: v1.xml-Table_4-Gene
Genes (23): ABHD3, B2M, COX7A2, COXFA4L3, DCTPP1, FABP5, FNIP2, GAPDH, GGH, GUCA2A, H3-3A, IFI27, IL6R, LAMA3, LGALS3, MCL1, MRPL14, RPL22, RPL41, RPS6, S100A10, SH2D6, STARD7

Column: v1.xml-Table_6-Gene
Genes (78): ACTG1, AIF1, ANXA2, APOE, APOLD1, C1QA, C1QB, C1QC, C3, CALD1, CAV1, CAV2, CAVIN1, CAVIN2, CCDC50, CCL3, CD14, CD53, CD59, CD74, CD83, CLEC7A, CRIM1, CXCL16, CYBA, CYBB, ELOVL7, ETS1, FAM107A, FCER1G, FCGR2A, FN1, FTH1, FTL, FYB1, GPX1, HLA-DPA1, HLA-DPB1, HLA-DQB1, HLA-DRA, HLA-DRB1, IGFBP7, ITGA6, ITGB2, ITM2A, LAPTM5, LDLR, LRRC8C, MS4A7, MT2A, MYCT1, MYL12A, NEDD9, OLR1, PALM2AKAP2, PLEKHG1, PLS3, PLXDC2, PNP, PSAP, PTPRC, RGS1, RGS10, RNASET2, S100A10, S1PR1, SPARC, SRARP, TM4SF1, TM4SF18, TPM4, TREM2, TSC22D1, TUBB4B, TYROBP, VCL, VIM, WWTR1
